Paper: PMC6404658
Source: Rummagene, which extracts columns of genes from supplementary tables. Genes are given as human symbols even where the study used another organism, and not in the table's order.

Column: peerj-07-6455-s009.xlsx-Sheet1-node1
Caption: (86 downregulated and six upregulated) and 291 edges (interaction relationships, such as EIF4G2-PABPC1, SOD1-ATP5H) (**Supplemental Information 4**)  Protein-protein interaction data  Click here for additional data file
Genes (70): DUSP23, UBE2C, RPS13, RPS28, POLR2K, H1-2, H2BC12, THBS1, TXN, PSAP, SOD1, MRPL58, PLK1, ENO1, FN1, EEF2, SLC7A5, COX6B1, NQO1, COX8A, NDUFA1, EIF4G2, B2M, H1-4, FTL, PDLIM1, ANXA6, ATP6V0E1, EMP3, DPM1, NSA2, H2AC4, SFN, H2AC20, ACAT2, H3-4, UQCR10, CCL2, ANXA2, LDLR, DHCR24, RPS15A, ACTG1, RPS4Y1, H2AC17, RPL41, SDC4, ATP5PD, H2BC3, XRCC6, CKS2, RPS29, PABPC1, TGFBI, RPS15, OAZ1, NOP10, APEX1, RPL24, NDUFS5, TALDO1, POLR2L, GATAD2B, H2BC17, IFITM2, KPNA2, IFITM3, TK1, RPL26, COX7B

Column: peerj-07-6455-s009.xlsx-Sheet1-node2
Genes (66): SOD1, DHCR7, H1-2, TK1, PSMB3, KPNA2, SRGN, IFI6, RPS4Y1, MT2A, PRDX5, SLC38A2, FN1, ATP5PD, AXL, MRPL58, RPS15, NOP10, NQO1, UBE2Q1, POLR2K, ACTG1, H2BC3, UBE2C, COX6B1, RPS5, H1-4, ANXA2, H2BC12, LGALS1, RPS13, THBS1, CHMP5, RPL26, PHF5A, NDUFS5, H2AC20, ENO1, COX8A, NSA2, H2AC17, H3C2, CCL2, H2AC4, PSENEN, UQCR10, RPS29, PABPC1, EEF2, TALDO1, RPL24, PLK2, IFITM3, NDUFA1, APEX1, SUPT4H1, H2BC17, XRCC6, COX6A1, RNASEH2A, MYL12A, PLK1, RPS15A, POLR2L, RPL41, MRPS7
